Paper: PMC11007793
Source: Rummagene, which extracts columns of genes from supplementary tables. Genes are given as human symbols even where the study used another organism, and not in the table's order.

Column: JEV2-13-e12430.nxml--Gene
Genes (9): RBM3 CCND1 CCN2 MYC AXIN2 BMP4 RPL27 CTNNB1 CLCA2

Column: JEV2-13-e12430-s002.xlsx-CLCA2_Nuclear_IP_in_HaCaT-GENE
Genes (839): CHTOP SRP72 HNRNPM DDX39B TRIM28 LAD1 SMARCC1 AP2A1 CORO1C PRPF31 DDX10 RPLP2 PKP1 TLN1 CCT5 DDX3X RPL38 PARP1 SCAF4 RPS24 RPL10 SRCAP DNM2 MAGOH CTNND1 ZNF207 POLDIP3 SLC25A6 WTAP NOP10 ANXA2 PRPF19 AHNAK RPL11 UTP20 ACAT1 DNTTIP1 DYNC1H1 SNRPF MATR3 STAG2 IMMT YTHDC1 DDX47 ACSL3 PHF3 MYL12B HMGN1 TTN RBM39 THOC5 NOP14 MSH6 CIRBP PCBP1 RPS18 ERH DNAJA1 PPP1R10 EEF1A1 CTDSPL2 NUP210 EIF4A3 AIFM1 TECR ATP5F1C NBN H1-1 TOP2A FUBP1 DSG3 SNRPD3 HNRNPU EIF5A DSC3 CPSF1 FLG2 DNAJC9 RPL14 SAP18 SF3B3 SMARCA4 FEN1 ZNF512 ABCB1 ILF3 FUBP3 RSF1 PPIL1 ZNF638 KTN1 RNPS1 HP1BP3 NOC3L SAFB2 SYNCRIP PML RPS14 HNRNPH2 SRSF7 PNN THOC1 GATAD2A PDCD11 MCM3 SERBP1 CTNNA1 PRPF8 DNAJA3 PRPF3 SMC2 AP2M1 RSU1 HNRNPC NOLC1 SRSF12 HSPD1 RRP8 MYO18A RBBP7 XRCC6 STAU1 RPL22 KNOP1 SNRPA1 MYL6 DCD PPIA SRSF3 WASF2 TLK2 KRT5 IFI16 NOL8 POGZ EBNA1BP2 PKM TCOF1 SF3A1 MYOF IRS4 THRAP3 HNRNPA3 FUS RPS3 RBM17 ZCCHC8 ALDH3A2 RRP7A PUF60 CUL4B NIFK UTP4 MORF4L1 SRSF6 NHSL3 RPL18A KIF4A PHIP SF1 FMC1-LUC7L2 SUMO1 LBR COIL ZC3H13 CFL1 GPNMB RNF169 AP2B1 ZC3H4 VAPB NOP53 CCT3 BUD31 TMPO WDR82 MAK16 TPX2 PPL FXR2 ATP5MF DSG1 RPS13 SF3A2 SPEN TRIM29 NTPCR ATAD3B UBN2 BAZ1B TRPM8 EIF4G1 TUBB4B DAZAP1 CHCHD3 MRPL14 EFTUD2 RPL21 RFC2 SPTBN1 SPECC1L RBM19 SARNP H1-5 LDHA PUM3 NUDT21 XPO1 MDC1 MTHFD1 MTREX SNW1 WDR12 KPNA2 SURF6 RPS19 SUPT6H DEK DNAJB6 KHSRP COL17A1 TOR1AIP1 TMA16 VDAC2 CFAP20 PHC2 SENP3 GATAD2B SHMT2 DYNC1LI1 RPF2 LIG3 ABI1 RPS29 HSP90AA1 DDX42 KAT7 DDX56 DHX30 UQCRC2 SF3A3 HMGN2 XRCC5 HNRNPA1 RTCB GTPBP4 INCENP RPS7 AHNAK2 NUCLEOLIN KIF11 H2BC26 BMS1 VAPA RBM34 DNM1 TCEA1 NIP7 AATF LAMB3 TRA2B MSH2 NVL CYFIP1 CSNK1A1 UPF3B CCT6A RPS6 TP53BP1 GNL3 LRRFIP2 PRPF4 GNL2 RPL13 PLEC KIF23 RBM28 RPL8 NDUFA9 MED19 GAPDH TMOD3 TUBB RBM8A ILF2 ABCD3 MYBBP1A DDX52 SERPINH1 CCDC86 SF3B4 SFSWAP KRR1 DBT SLC25A3 NOL10 EEF1B2 RPS9 PHB1 TRA2A DDX21 POLRMT IGF2BP3 SRSF2 EIF3A RPS15 GCN1 RALA SRSF5 CDCA2 NEFM HSPA8 HSPA5 CDK12 TJP2 MPHOSPH10 DLGAP5 PRDX2 IGF2BP1 MCTS1 KRT6A DSP ZNF326 H1-4 POLR2A RPL7L1 PRP4K RBMXL1 VCP G3BP1 SPTAN1 HMGB2 ITGB4 TUBB2A HNRNPH3 RBBP4 SND1 RAD21 DPY30 DDX51 KMT2A PTBP1 RRS1 ACTL6A ACTR1A PRPF38A DDX1 SRSF11 PWP2 NOC2L RPRD1B RPL36 MED30 SF3B1 TIMM13 DDX54 CAMK2B API5 RPL35A NOP2 TP53 DDX50 CSTF2 RPN2 H2AC21 FBL SACK1F CBX3 EIF6 FLNB SMC1A RBM12B DKC1 SON PPP2R1A HSD17B4 NUP98 C1orf35 EIF2AK2 RPL12 PDS5B NOL6 MSN NOL9 NUMA1 RSL1D1 VIM ATP5PD ACTN4 RPS3A HNRNPH1 RPS20 HMGB1 PGAM5 PRPF6 PBRM1 NUP93 DNTTIP2 KPNB1 LYAR RDX HNRNPF ACTB SLTM SPOUT1 KRT74 EEF2 SMARCA5 WDR3 HDAC1 ANAPC7 PHF14 WDR18 RPL34 JUP SRSF10 TERF2IP KRT1 ATP5F1B MDN1 RBM3 RBMX MACROH2A2 RPL24 EIF4G2 RPL32 UTP15 XAB2 MTA1 UTP14A RRP1B RNGTT IMP4 H1-3 CCT2 SIN3A DHX8 RANBP2 TJP1 PHF6 CAV1 GAR1 H2AZ1 RBM5 RPRD1A HCFC1 INTS14 BOP1 CCDC12 MED26 IK RRP15 CAVIN1 MYH10 CCNB1 RANGAP1 EZR RAN HNRNPUL2 LSM4 RPLP1 TARDBP WDR36 MFAP1 WDR33 RPRD2 HK1 EHD1 SF3B2 DDX46 GPATCH4 CD2BP2 HSPA9 PRR14 UTP18 WDR46 SVIL RNF2 CCT4 PELP1 ELAVL1 PICALM AMOT WIZ RPS28 CENPV POLR2B HMGA1 RPL27 HADHA BAZ1A H1-2 EXOSC10 MRRF DHX9 HNRNPR SNRPC RPS23 NCOA5 SRSF4 EIF4B PPIE SLX9 TRIP12 RPL35 SRRT WDR43 PRPF40A NOP58 SRRM1 NOL7 MED8 TOP1 PES1 RPL39 ESRP1 SMARCE1 EMC1 NIBAN2 DNMT1 EIF2S2 H2BC12 NUP214 RRP12 BANF1 BUB3 CCAR1 CCDC137 NUP107 PPP1CA VRK1 PPP1R12A RPS15A TPR RPL15 ATAD2 SCAF1 BCLAF1 TAF9 MYH9 SNRPA LMNA RCC2 NAA38 LAS1L USP7 LMNB2 AKAP17A CPSF6 RPL4 UBAP2L S100A10 MBD3 RPL28 FTSJ3 U2SURP RPL7A CTNNBL1 RACGAP1 DSG2 SRSF9 RRP1 CENPF CBX5 GTF2I HNRNPAB RPL19 RAD50 DDX17 EXOSC2 CEBPZ PRDX1 ZC3H11A IWS1 EHD4 TCF20 GRWD1 DMAP1 MCM4 SNRPD2 RPL6 PQBP1 THOC6 UQCRFS1 SNRNP70 TSR1 MAP7D1 RPL36A DDX27 CDCA5 PHB2 H1-10 PSPC1 MOGS SNRNP40 TCP1 EDF1 RBM15 MRE11 LRRC59 HSP90AB1 ARGLU1 KIFC1 ZC3H14 NKRF KIF2C RPL5 PDS5A RBM25 BRD1 PRKDC CKAP5 MPHOSPH8 PRCC CORO1B ATP5PO RPS10 LMNB1 MAP4 NIPBL WDR75 DDX5 RBM22 RBM10 MKI67 EHD2 SNRPE PHGDH RFC1 PPIH DNAJC8 UBTF MRPL12 ACIN1 RPS2 ENAH RCC1 DIS3 SSRP1 SMU1 MACROH2A1 RRBP1 HNRNPA0 PABPC1 SAFB HNRNPA2B1 BAIAP2 RPS8 FLG HMGXB4 TCERG1 PAXBP1 NOL11 GLYR1 RPL7 DDX39A SNRNP200 RPL9 MYO1C RPL31 CNTN1 CCDC47 BCAS2 LUC7L3 RPS4X SMARCA1 ZNF687 PPIB NDUFA5 UTP11 RPS25 DIDO1 RIF1 CMAS H2AX TSLIG3B ALYREF RPL29 NOP56 RPS5 SMARCC2 TOP2B WBP11 UTP3 HMG20A FAU RPL13A ZMYND8 BRIX1 EIF2S1 RPS11 HDAC2 CLTC ADNP SUPT16H RTRAF MCM7 CLPX SACK1H CSTF3 SF3B5 AURKB PPIG MTA2 HADHB TBL3 MT-CO2 SMC4 SFPQ MYH14 TAF15 RPL26 ACTC1 MTDH SRPRB NUP153 NUSAP1 PKP3 RBFOX2 DHX15 RPL23A DDX23 PLRG1 MYO1B CBX1 CAPZB TUBA1B C1QBP RPS17 RPL30 AHCTF1 RALY RPL23 SART1 DDOST RPL18 DDX18 YWHAB ATAD3A U2AF2 NOB1 SLC25A5 SUN2 HNRNPK COQ8A ADAR HEATR1 NPM1 RBM4 ATP5F1A PRC1 EEF1G H1-0 MCM5 SRP14 CLCA2 KRT2 HNRNPL HNRNPD HRNR SNRPB2 SREK1 EIF4A1 LLPH NAT10 DDB1 SNRPB BYSL SMC3 TUFM CDC5L RPS16 NSMCE4A NOC4L RPN1 YWHAE DDX24 SMNDC1 NONO INA KHDRBS1 ESF1 FIP1L1 COPA AP2A2 CAND1 TFIP11 CKAP4 IQGAP1 TLK1 RPL3 SRRM2 RPS27A PPHLN1 THOC2 RRP9 RPLP0 SETD1A EDC4 CDCA8 XRN2 H2BC11 EWSR1 CPSF7 CHD4 RREB1 MORF4L2 RPL26L1 USP39 SMCHD1 FANCI RPL10A RPL27A DNAJA2 PA2G4 SLC25A1 SNIP1 SNU13 SNRPD1 NOP16 FARSA CCT7 SRP9 SRPRA TEX10 FLNA SRSF1 KRI1 EEF1A2 CSRP2 PCBP2 HNRNPDL CHERP TPM3 RPS26 RPS27 LIMA1 EXOSC6 MYL6B

Column: JEV2-13-e12430-s001.pdf-8-Alternate_ID
Genes (8): KPNB1 KPNA2 IPO4 IPO5 KPNA1 XPO1 IPO7 RANBP2
